Paper: PMC6370808
Gene lists read by software from the paper's tables and supplementary files (Rummagene). Names were converted to human gene symbols, whatever the organism studied; row order is not kept.

Column: 41420_2019_Article_149.nxml--Gene_name
Caption: altered in abundance. Quantified proteins were colored with the shown gradient according to their log**2**  50 significantly differentially abundant proteins between day 2 and day 5 of GC cultureHMGCS1FGBFGASRP72CYP51A1FADS2DDX21SEC23BRPAP3LMCD1RPL22L1DNAJA1AGFG1SLC39A14EHD1AKAP2ECM29TFUBR4CCDC47SERPINB2GOLM1AHNAKCLPXHDLBPHDAC6FDPSHEXBGNSCTSDPLBD2PSAPITGA1SMPD1AK1ATPAF1GRNHEXAFAM162AFUCA1DPP7FHL2FABP3NAGLUVTA1CTSAMYO6ARSBASAH1EPDR1
Genes (50): AGFG1 AHNAK AK1 ARSB ASAH1 ATPAF1 CCDC47 CLPX CTSA CTSD CYP51A1 DDX21 DNAJA1 DPP7 ECPAS EHD1 EPDR1 FABP3 FADS2 FAM162A FDPS FGA FGB FHL2 FUCA1 GNS GOLM1 GRN HDAC6 HDLBP HEXA HEXB HMGCS1 ITGA1 LMCD1 MYO6 NAGLU PALM2AKAP2 PLBD2 PSAP RPAP3 RPL22L1 SEC23B SERPINB2 SLC39A14 SMPD1 SRP72 TF UBR4 VTA1

Column: 41420_2019_149_MOESM1_ESM.docx-0-Unnamed_0
Caption: were enriched in day 5 compared to day 2. Three clusters were found (Table **1**)  supplementary files
Genes (14): ARSA ASAH1 CTSA GALC GBA1 GLA GLB1 GM2A HEXA HEXB NEU1 PSAP SCARB2 SMPD1
